Paper: PMC6963890
Gene lists read by software from the paper's tables and supplementary files (Rummagene). Names were converted to human gene symbols, whatever the organism studied; row order is not kept.

Column: ao9b02344.nxml--Unnamed_0; ao9b02344.nxml--CYP_subtype
Caption: identified substrates with suitable metabolic attributes for the selected CYP450 subtypes are presented in **Table 3**  CYP1A2, CYP2C9, CYP2D6, and CYP3A4 Substrates Representing Optimal Metabolic PropertiesCYP1A2CYP2C9CYP2C19CYP2D6CYP3A4
Genes (5): CYP1A2, CYP2C19, CYP2C9, CYP2D6, CYP3A4
